Gene lists read by software from the paper's tables and supplementary files (Rummagene). Names were converted to human gene symbols, whatever the organism studied; row order is not kept.

Genes (10): ABAT, C11orf96, CHI3L2, CXCL1, IGFBP3, IL36RN, PDZK1IP1, S100A7, TNS1, TUBE1
Column: v1.xml-Table_1-List_of_upregulated_genes_ECdnT_versus_E_change_fold_1_5_p_0_05

Genes (10): IFNK, KRT24, LOXL2, MFAP5, PTHLH, RSAD2, S100A7A, SAA2, SGPP2, SYTL5
Column: v1.xml-Table_1-Unnamed_1

Genes (9): AKT3, FST, GALNT5, GPNMB, KYNU, PCK2, PLD5, SLC2A14, SRGN
Column: v1.xml-Table_1-Unnamed_2

Genes (10): ASNS, ASS1, CFB, DIXDC1, GPR155, IFIT2, KANK4, KRT23, RASGRP1, S1PR3
Column: v1.xml-Table_1-Unnamed_3

Genes (9): ALDH1L2, CXCL10, CXCL8, CYP26B1, EGLN3, ENO2, IGFBP3, PSAT1, SERPINA3
Column: v1.xml-Table_1-Unnamed_4

Genes (9): DAPL1, ECM2, MFAP5, NELL2, SERPINE1, SLITRK6, SPOCK1, TRPM6, ZBTB24
Column: v1.xml-Table_1-Unnamed_5

Genes (9): CA9, CD14, COCH, GCH1, LHX2, NPL, NUAK1, PMEPA1, RSAD2
Column: v1.xml-Table_1-Unnamed_6

Paper: PMC4267897
